Paper: PMC11393594
Gene lists read by software from the paper's tables and supplementary files (Rummagene). Names were converted to human gene symbols, whatever the organism studied; row order is not kept.

Column: mmc1.docx-1-Gene1
Genes (8): CD36 FABP3 FAS LIPE LPL MTTP SIRT1 SLC27A1
